Paper: PMC9997023
Gene lists read by software from the paper's tables and supplementary files (Rummagene). Names were converted to human gene symbols, whatever the organism studied; row order is not kept.

Column: 40246_2023_466_MOESM2_ESM.xlsx-Supplementary_table_2-Gene_name
Genes (1024): RFPL4B, UGT2B15, HTR3B, APOC3, VEGFA, NRAS, MAFK, MTRF1L, TRPV1, ATP10A, CYP1A2, HDAC1, HTR2A, ADRA2A, TOLLIP, XPA, SOD2, UMPS, CFH, SLC1A1, NUDT15, CHRNB4, GPX5, MEX3C, C6, ANKFN1, GGCX, PIP5K1C, LPIN1, CXCL5, KCNIP1, CDK4, NOD2, FABP1, ERBB3, CACNA1E, PPP1R13L, AOX1, KIF6, SV2C, ESR2, EGF, CBR1, PDE3A, HMGCS2, GLA, BMP5, MME, GSTP1, AKT1, GRID2, TCF7L2, MOB3B, MAP4K4, GLCCI1, TBX21, REEP5, PLCG1, GCG, IFNL4, PTPRM, RRM2, C5, FSIP1, SCN1A, CRH, BACH1, NQO2, DRD2, ADRB3, CHRNA4, CYP3A7, CCL11, UGT1A7, PRCP, OASL, KCNE1, ABCB5, CLOCK, FCN2, BCL2L11, MVK, PRDX4, TGFBR2, ERCC4, ATP1A2, SLC47A2, CHAT, SLC28A1, ADORA2A, HSPA1L, RABGAP1L, AHR, GSTA1, DCTD, GSTM1, ACY3, RAF1, ABCB1, CFTR, HNF4A, CDSN, FGFR4, ADIPOQ, IMPDH2, OR52J3, GRIA1, IRS1, CACNA1S, CDA, DDC, NALCN, NOTCH4, SACM1L, REV1, SLC16A5, SP1, NPPA, NRG3, CETP, KCNMA1, MUCL3, PIGB, PTGIR, SLC4A1, COQ2, IL17A, RASSF1, CCL2, CEP72, PLCB1, CMTM8, DYNC2H1, PSORS1C1, MTHFD1, NFATC2, PPARA, ATIC, CSNK2A3, CRP, ADAMTS1, ACTG1, PTGER3, TOP2A, CYP24A1, DLG5, TNFAIP3, PRPF31, NRP2, TSPAN5, UGT2B10, F2, MTR, APLF, POLR3G, TP53AIP1, TNFRSF1A, PSMA4, UGT2B7, MGAT4A, CELSR2, METTL21A, IL13, STAT3, GSTM3, PPCDC, BMP7, DIAPH3, SENP3, ADGRL3, TRIB3, TNFRSF11A, HIF1A, CACNA1A, IFNL3, DRD3, POR, SRP19, HLA-DQA1, DOCK8, VKORC1L1, SLIT1, GALR1, FTO, MLLT3, REV3L, CA12, CFHR4, NTRK1, PTGFR, ABCC11, KCNMB1, HINT1, NQO1, PDE4D, TMEM167A, ST13, AMHR2, CYP2A13, CCND1, TAPBP, NUMA1, NCF4, CDH2, CTNNB1, ALDH1A2, SLC22A4, FMO5, SLC25A31, MSH5, CD69, KCNQ1, ETFDH, NAT2, ZNF816, CYP2J2, HEMK2, CRHR2, SLC7A5, NFIB, ZNF134, UST, FARP2, ALDH1A1, SLCO2B1, WIF1, APOA5, DRD1, ASPH, NR1I2, DOK5, SLC29A3, BCHE, MDGA2, SEMA3C, HTT, UGT1A10, IL6R, LPA, TIRAP, GSTT1, ADH1C, P2RX7, SERPINE1, SLC28A2, CHRNA5, HSD3B1, XRCC1, P2RY1, SERPINA5, IL10, CA10, APOA1, MYLIP, CTLA4, HLA-G, ZNF565, CORO7, RARG, GNAS, IL4, RGS19, RBMS3, ESYT2, PAX4, MUC16, NGF, ERICH3, EPHX2, AXIN2, EPHX1, PACSIN2, SRPRB, FLT4, COL1A1, LGALS3, DCK, ZNF165, HTR7, ERCC2, IAPP, LY96, MTOR, TPH1, CYP11B2, RGS17, FOLH1, CRY1, RGS4, DGKB, CYP3A4, APEX1, IFNG, COL22A1, SCNN1B, GLP1R, TET2, SCN10A, PLEKHH2, NPC1L1, SLC6A4, CNPY4, ASIC2, SLC6A12, MED19, ZDHHC7, CYP19A1, ULK3, NR1H3, AQP1, FCGR2A, SLCO1A2, LTA4H, NR1D1, LIPC, COL26A1, SUGCT, ATM, ZBTB22, KAT2B, GIPR, PEAR1, GRIK1, SUMO4, PIGM, NUCB2, SYT1, TPH2, XYLT2, TANC1, CHRNB2, ACE, P2RY12, GABRA2, CAMK1D, DDRGK1, C9orf72, PICALM, HRH3, ZNF568, SERPINC1, RGS5, FMO1, STX1B, CYP2C9, FOXO1, NOS1AP, CYP27B1, C8orf34, TLR3, STX4, ZSCAN25, GABRA6, SLC14A2, PTGER4, MYO1H, PLIN1, SLC18A2, SLC22A12, HSPA5, GALNT17, UGT1A6, RXRA, MAP3K5, PKD2, SLC22A7, BAG6, STAT4, ACYP2, ERCC5, SLCO1B3, CLNK, IL18, PROX1, BLMH, TENT4A, ADCY2, SELE, ITIH3, MDM2, IL23R, TP53, CSK, OPRK1, CDKAL1, DSE, TOP1, SLC6A5, SLC19A1, ATP7A, SH2B3, GALNT2, LTC4S, CALU, ABCC3, AREG, HLA-DRB1, ZNF804A, TLR2, ATF2, SH2B1, TXNDC11, PAH, CBR3, HYKK, CPA2, SLC15A2, EPHA7, PON1, SREBF1, TBL1XR1, ESR1, SLC22A5, RAPGEF5, ELP5, TNRC6A, NRXN1, RPTOR, LDLR, CNR1, PRKCA, NT5C2, F5, GDNF, PRSS53, CD58, ABCC6, TAOK3, DCBLD1, IKBKB, CRTC2, DPYD, ACHE, CYP2F1, PNPLA3, TYMP, RRP7A, HLA-DQB1, HMGCR, TRAF1, MYD88, UGT1A8, CYBA, RYR1, FCER1A, VASP, PRRC2A, PURA, CDC5L, ARAP2, PDIA2, CYP4F11, HTR2C, SAMHD1, NRG1, EXO1, TNFSF11, XBP1, CSRP3, SLC4A8, ADRA2C, EHMT2, LIG3, OR52E2, OPRM1, LRMDA, MSANTD1, NTRK2, SLC22A11, GRIA3, GAD1, CYP2B6, DTNBP1, SULT1C3, GRIN3A, GABRQ, CTH, TLR7, ADH1B, ABCC9, CACNA1C, ANKS1B, CRHR1, SULT1A1, IL6, SH2D5, PPP1R18, ARHGEF28, ADD1, ALG10, OTOS, CRYBG2, CERS6, CFAP44, MC4R, B4GALT2, KDR, SH3BP2, MIEF2, E2F7, TF, PIK3R2, RRP1B, INSIG2, ALDH2, SLC16A7, ADM, EPB41, TLR5, FKBP5, IL16, GABRG3, ADRB1, TPMT, TNFRSF10A, CADM2, ADCY9, YEATS4, CST5, NT5C3A, VAC14, CYP2R1, RGS2, CYP3A5, PROC, ZNF385D, PTGS1, BDKRB1, ERCC1, NECTIN4, ETS2, FDPS, INSR, MICB, DDHD1, XRCC4, PDE4B, GSK3B, KCNT2, TACR1, MDM4, MAFB, TAAR6, DROSHA, NR1I3, LEP, TRIB2, TAS2R16, POM121L2, SLC30A9, IL1B, GSR, GBP6, RELA, FNTB, PLCD3, SLC29A1, TLR9, IL12A, CYP7A1, TUBB1, SPOPL, HLA-DPA1, GP1BA, NBEA, ARRB2, PPP2R5D, ABCC1, CTNNA2, PON2, NOS1, ADH7, ADRA1A, MC1R, DCAF4, FOLR3, FAAH, HTRA1, F13A1, OPRL1, EDN1, SLC31A1, STAT6, EGFR, G6PD, AKR1C4, TACR3, PGLYRP4, CHRNA7, EIF2AK4, GRIN2B, TH, GNL3, IMPDH1, XDH, KCNQ5, AKR1C3, CMPK1, SULT1A4, ZNF423, NPIPB8, APOB, ATP2B1, GREM2, RPP30, ABCG2, UGT1A1, PPARD, ALOX5, FBXL17, SLC39A14, SKIC3, GLDC, ABCG1, HTR3A, GABRA1, ALDH1L1, MTTP, IL3, F12, VDR, RHOA, HLA-C, GRM3, COMT, POLG, SHMT1, SLCO2A1, GRK4, EPHA5, ADCY1, FXR2, PLA2G4A, TSC1, WNT5B, PNOC, HMMR, ITPA, KCNJ11, IGF2BP2, CRHBP, NT5C1A, SLC22A1, FAM178B, CXCL8, IL4R, FHIT, APOE, ANKK1, MYT1L, FCER1G, MCOLN1, BST1, UGT2A1, TNF, RBX1, GRIK4, PYROXD2, GCKR, CYP3A43, IL17RA, RORA, ERCC3, ZMAT4, ACSS2, PMCH, FMO3, FPGS, CXXC4, CXCR4, ABCC4, AQP2, KCNH2, ARMS2, SLC10A2, CREB1, EPM2A, INVS, FLT3, TNFRSF11B, CYP4B1, PYGL, CHRNA3, UBE2I, GRIN1, ATP5F1E, UGT1A3, EYS, CYP2D6, C3, PARD3B, AGBL4, SLC22A6, C11orf65, TBXA2R, GET1, KRAS, ENOSF1, SLC22A2, ALDH3A1, SLC26A9, SPSB2, CACNG2, THBD, ADO, DOT1L, CCHCR1, KCNJ1, CHST3, PPA2, CYP2E1, LRP2, RARS1, THSD7B, CD14, IRF6, DHFR, TEX10, EXOC4, SERPINA3, CYP2C8, AGTR1, NCAM1, HFE, AMPD1, CES1, C6orf15, PRKCB, PEBP4, LRRC15, XRCC5, SLC22A3, HSPG2, SULT1A3, CAPN10, TBXT, KNG1, THRA, EIF3A, ABCG8, TBXAS1, F11, IGFBP3, LTB, CD33, CTNNA3, TLR4, MAP2K4, MOBP, LTA, TAB2, OPRD1, POLR2A, RRM1, ATG16L1, CLCN6, ABCB4, WNK1, STN1, FOXP3, CXCL12, FSHR, PARP11, CASP7, CHIA, CR1, CXCL10, ZNF211, SOX10, SLC2A2, SULT2B1, DSCAM, NPHS1, RHBDF2, HLA-DPB1, GNB3, NRP1, ARG1, NUBPL, ZNF697, RIPOR2, KCNJ6, NEUROD1, GRM7, CYP2A6, REN, PLEKHJ1, PAPLN, HSD11B1, CAT, CDK1, UGT1A4, FOXF2, SLC22A16, ARHGAP12, RAD52, TSPYL1, SLC22A8, LPL, NR3C2, HNRNPH2, RGL4, IL12B, NAT1, CHST1, DUSP1, ABCA1, ITGB3, SLCO1B1, TRAF3IP2, FUT2, IKBKE, MUTYH, SLC47A1, NOS3, SLC6A2, NOS2, PIK3R1, MTRR, SCN4A, XPC, HSP90AB1, GPR83, IL2, ABCC10, SLC28A3, FAM177A1, PGM1, GABRB3, PICK1, GRK5, TGFB1, GNMT, TBX2, PRKAG2, ATP7B, SLC39A8, GALNT14, PTGES, ATAT1, SLCO1C1, GABRP, NTNG1, ADRB2, ICA1, IL1RN, PERP, GRIK3, FGD4, P3H3, CYP4A11, SCARB1, CYP4F2, OCRL, ANO2, HCN1, LEPR, HTR1A, NELFCD, KLRD1, TYMS, TREML4, CUX2, CPA6, CSNK1E, CSMD1, SPG7, MMP3, RFK, ALOX12, XIRP2, TANC2, SFRP5, BCL2, GATA3, MTHFR, CSRNP3, GAPVD1, CCNK, POU5F1, BDKRB2, PTGER2, STRBP, CYP1A1, BARD1, ILKAP, HLA-A, GAL, CYP2C19, UGT1A5, ORM2, IKBKG, CDH23, MICA, SORCS2, MAD1L1, DLG2, PTPRD, MT-ND1, HAS3, NR1H2, PPARG, SIRT2, HTR1B, NCOA1, NFKBIA, ACE2, LKAAEAR1, RNF8, CERKL, ECT2L, CAPG, PDYN, ATG5, CYP1B1, DAOA, AGT, GGH, TMX2, OSGEP, DNMT3A, DAPK1, HLA-B, KCNIP4, GATM, PLCE1, ABCC8, CHRM2, DPP6, ALDH5A1, RRM2B, UGGT2, CALCA, ABCC2, KLC1, ARSA, SCAP, KLB, IL1A, KMT2E, KCNK3, TGFBR3, CHURC1, PRKCE, ADH1A, TBC1D1, RBFOX1, IDO1, GCLC, LGR5, A2M, DPYS, ADORA1, TJP1, PIN1, ITGA2, GATA4, RUNDC3B, RABEP1, SLC12A8, ERBB2, HOMER1, KL, NFKBIB, KLC3, DHODH, RYR2, HRH4, POLR1G, XPO1, RRAS2, GRAMD1B, PTPRC, MAP3K1, HSPA1A, F3, CLCC1, LST1, ABO, CD84, NEDD4, VKORC1, CEP68, PIK3CA, ARID5B, GC, PTEN, SLC12A3, TNFRSF1B, ARID4A, OPCML, SLC6A3, SLC30A8, KLRC1, SCN2A, CELF4, HNMT, HRH1, GP6, UGT1A9, ABCC5, XRCC3, TMEM43, TBC1D32, PTGS2, HLA-E, ADGRV1, TCF19, NEDD4L, GALNT18, FBXL19, IL11, FGF2, BDNF, SPECC1L, FCGR3A, TXNRD2, RPL13, STK39, DBH, RAC2, PRORP, SULT1C4, XPNPEP2
